Source: Rummagene, which extracts columns of genes from supplementary tables. Genes are given as human symbols even where the study used another organism, and not in the table's order.

Genes (243): ABCF1 ADNP AHCTF1 AKAP17A ANKRD11 AP3D1 ASPH ATAD5 ATRX AURKAIP1 BAZ1B BAZ2A BBX BLM BMS1 BOD1L1 C19orf53 C1orf35 CACTIN CCDC137 CCDC150 CCDC47 CCDC71 CCDC86 CCNL1 CDCA2 CDK12 CENPC CGAS CHD3 CHD4 CLCC1 CNBP COPA CSF2RB CSRP2 DDRGK1 DDX18 DDX21 DDX23 DDX24 DDX27 DDX3X DDX46 DDX54 DEK DHX8 DIDO1 DKC1 DNAJC21 DNMT1 EBNA1BP2 EEF1A2 EIF4B EIF5B ELOA ELOF1 EMD ESCO1 FAU FBL FBXO11 FLNA FTSJ3 GNL2 GNL3 GPATCH4 GPATCH8 GTPBP4 H1-0 H1-10 H1-2 H1-5 H2BC14 HMGA1 HMGN1 HMGN2 HMGN3 HMGN4 HMGXB4 HP1BP3 IGF2R ING1 ITGB1 JPT1 KMT2A KNOP1 KTN1 LARP7 LASP1 LBR LCOR LEMD3 LMNA LTV1 LYAR MACROH2A1 MAP4 MECP2 MED19 MKI67 MPHOSPH8 MTDH MUC13 MYBBP1A NDC1 NEMF NIFK NKAP NKAPD1 NOLC1 NOP16 NOP2 NOP56 NOP58 NSD2 NSD3 NUP153 PA2G4 PAK1IP1 PARP1 PC PCCA PCF11 PGRMC2 PHF2 PHF20 PHIP PINX1 POLR1F POLR1G PPIG PPIL4 PRP4K PRPF38A PRPF38B PSIP1 PUM3 PYM1 RBBP6 RBM28 RBM34 RBMX2 RCC2 REST REXO4 RPF2 RPL13 RPL14 RPL15 RPL18 RPL18A RPL19 RPL21 RPL22 RPL23A RPL27 RPL28 RPL29 RPL31 RPL34 RPL35 RPL36 RPL36AL RPL37 RPL4 RPL6 RPL7 RPL7A RPL8 RPS11 RPS14 RPS23 RPS24 RPS27 RPS3A RPS6 RPS8 RPS9 RRBP1 RRP1 RRP12 RRP1B RRS1 RSBN1L RSL1D1 RSRC1 SAFB2 SART1 SEC61B SETX SFSWAP SLC16A1 SLC25A5 SLC7A5 SLTM SNIP1 SON SP110 SPTY2D1 SREK1IP1 SRP14 SRRM1 SRRM2 SRSF7 SSRP1 SURF6 TAF3 TCOF1 TECR TEX264 THOC2 TMEM237 TMPO TOP1 TOPORS TOR1AIP1 TRA2B TRIP12 TTF1 U2AF2 U2SURP UPF3B USP33 USP36 USP42 UTP23 UTP3 VAMP5 VAPA VAPB VRK2 WDR87 XPC YBX1 ZC3H15 ZC3HAV1 ZCCHC17 ZFP37 ZMPSTE24 ZNF512B ZNF638 ZRSR2
Column: MSB-16-e9370-s003.xlsx-SEC61B-BioID-Unnamed_6; MSB-16-e9370-s003.xlsx-SEC61B-BioID-Unnamed_61
Caption: bait protein SEC61B was fivefold higher when prS beads were used (Fig 3B and **Dataset EV2**)  Dataset EV2  Click here for additional data file

Genes (48): AGER AMFR APOB ARL6 ARMC6 ATG16L1 ATP13A2 BAG6 BCAP31 CANX CBR1 COPE DNAJB1 EDEM1 EGFR EGLN3 ERLIN2 ERN1 ESR1 ESR2 EXOC5 FN1 GET3 GET4 HIF1AN HSPA4 HSPA8 ITGA4 LTN1 MED12 MED23 MYH7 NEMF OTUB1 RECQL4 RIPK4 RNF4 RPL6 RPS9 SEC61A1 SEC61B SGTA SPC25 SSR1 TUBA1C UBL4A UBQLN1 ZBTB35
Column: MSB-16-e9370-s003.xlsx-SEC61B-BioID-Unnamed_68
Caption: bait protein SEC61B was fivefold higher when prS beads were used (Fig 3B and **Dataset EV2**)  Dataset EV2  Click here for additional data file

Genes (16): CCDC47 DDRGK1 EMD KTN1 LBR LEMD3 MTDH NDC1 PGRMC2 RRBP1 TMPO TOR1AIP1 USP33 VAPA VAPB ZC3HAV1
Column: MSB-16-e9370-s003.xlsx-SEC61-BioID_short_list-Gene_names; MSB-16-e9370-s003.xlsx-SEC61-BioID_short_list-Gene_names_1
Caption: bait protein SEC61B was fivefold higher when prS beads were used (Fig 3B and **Dataset EV2**)  Dataset EV2  Click here for additional data file

Genes (759): AARS1 ABCA8 ABCB1 ABCC1 ABCC4 ABCC5 ABCF1 ACE ACLY ACO2 ACVR1 ADAM10 ADAM15 ADAM17 ADAM9 ADCY3 ADCY6 ADCY7 ADGRE2 ADRM1 AFF2 AGRN AHCY AHCYL1 AHNAK AK2 ALDOA ALDOC ANO6 ANPEP ANTXR2 ANXA1 ANXA11 ANXA3 ANXA5 API5 APIP APRT AQP1 ARHGAP4 ARHGDIA ARPC3 ATG9A ATIC ATP13A3 ATP1A1 ATP1B1 ATP1B2 ATP1B3 ATP2A2 ATP2B4 ATP5F1A ATP5PD ATP6V0A1 ATP6V1B2 ATP7A ATRN BCAM BMS1 BRIX1 BSG BST2 BTN2A1 C1orf159 C3orf52 CACYBP CADM4 CALR CANX CAP1 CAPZA1 CAPZB CBARP CBS CBX3 CCT2 CCT3 CCT4 CCT5 CCT6A CCT7 CCT8 CD151 CD276 CD300A CD33 CD44 CD46 CD47 CD53 CD55 CD59 CD80 CD82 CD84 CD99 CD99L2 CDC42 CDC50A CDCP1 CEACAM1 CELSR2 CEMIP2 CEP20 CFL1 CHCHD3 CHORDC1 CHURC1 CISD1 CIT CKB CLCC1 CLCN3 CLDND1 CLIC1 CLTC CMBL CMPK1 CNBP CNNM3 CNNM4 COMT COPA COPB2 CORO1B CORO1C COX4I1 CSPG5 CSTB CYB5R3 CYCS CYRIB DAG1 DCBLD1 DCBLD2 DCXR DDR1 DDX1 DDX17 DDX21 DDX5 DEK DHX9 DIAPH1 DKC1 DLD DLK1 DNAAF5 DNAJA1 DNAJC9 DNASE1L1 DSC2 DSG2 DUT DYNC1H1 DYNC1I2 DYNLL1 DYRK2 ECE1 ECHS1 EEF1G EEF2 EFNB1 EFTUD2 EIF2B3 EIF2S1 EIF2S2 EIF3D EIF3G EIF3L EIF3M EIF4A1 EIF4A3 EIF4G2 ELAPOR2 ELOVL5 ENO1 ENPP3 EPCAM EPHB4 EPRS1 ERMAP ERO1A ESAM ESD ETF1 ETFA EVI2B EZR F11R FAM171A1 FAM171A2 FAM174B FAM234A FASN FAT1 FBL FCGR2A FCGR2B FCGR2C FEN1 FERMT3 FH FKBP8 FLNA FLNC FLOT1 FLOT2 FLVCR1 FN1 FOLR1 FSCN1 FZD5 G6PD GAPDH GART GATAD2A GDI2 GFPT1 GGT5 GLG1 GLRX3 GMPS GNAI2 GNB1 GNL3 GP1BB GPRC5C GRID2IP GSR GSTO1 GSTP1 GTPBP4 GTSF1 GYPA GYPC H4C1 HABP2 HADHA HBA1 HBE1 HBZ HDGF HEPH HMBS HMGB2 HNRNPA2B1 HNRNPA3 HNRNPAB HNRNPC HNRNPD HNRNPK HNRNPL HNRNPM HNRNPR HNRNPU HP1BP3 HPRT1 HSP90AA1 HSP90AB1 HSP90B1 HSPA4 HSPA5 HSPA8 HSPA9 HSPB1 HSPD1 HSPG2 HSPH1 HYOU1 ICAM1 ICAM2 ICAM5 ICOSLG IDH1 IDH2 IDI1 IFNAR1 IFNAR2 IFNGR1 IGF1R IGF2BP1 IGF2R IGSF3 IGSF8 IL10RB IL17RA IL18R1 IL27RA ILF2 ILF3 IMPDH2 IQGAP1 ITFG1 ITGA2B ITGA4 ITGA5 ITGAV ITGB1 ITGB3 ITGB5 JAG2 KCNH2 KCNN4 KHDRBS1 KHSRP KIAA0319L KIDINS220 KIF14 KIF23 KIF2C KPNB1 LAIR1 LARP1 LARS1 LCP1 LDHA LDHB LDLR LEPR LGALS1 LIN28B LMBRD2 LMNA LMNB1 LNPEP LRFN1 LRP6 LRP8 LRPPRC LRRC47 LRRC4B LRRC8A LRRC8C LRRC8D LTBP1 LTBR LUC7L2 LYN M6PR MACROH2A1 MAP4 MARCKSL1 MCAM MCM2 MCM3 MCM4 MCM7 MDH2 MEGF9 MELTF MERTK MFAP3 MFGE8 MFSD6 MICA MICB MILR1 MKI67 MPP1 MPZL1 MRAP2 MRC2 MSN MTCH2 MTHFD1 MTREX MUC1 MYADM MYH10 MYH14 MYH9 MYRF NAA15 NANS NARS1 NASP NAT10 NCR3LG1 NCSTN NDUFV1 NECTIN2 NEO1 NME1 NME2 NMT1 NONO NOP56 NOP58 NOTCH1 NPM1 NPM3 NPTN NTRK1 NUCLEOLIN NUMA1 NUP62 OAT ORAI1 OXSR1 P2RX1 P2RY1 P4HB PA2G4 PACC1 PAICS PANX1 PAPPA PARK7 PARP1 PBK PCBP1 PCDH1 PCNA PDCD6IP PDIA3 PDIA6 PECAM1 PELO PFAS PFN1 PGAM1 PGD PGK1 PHB1 PHF5A PHGDH PIEZO1 PITHD1 PKM PLAUR PLP2 PLXNA1 PLXNA2 PLXNA3 PLXNB1 PLXNB2 PLXND1 PMPCB PNN PODXL2 POLE4 PPA1 PPIA PPIL2 PPP5C PPP6C PRDX1 PRDX2 PRDX6 PRKAB1 PRKCSH PRKDC PRMT1 PRNP PROCR PRSS8 PSAP PSMA1 PSMA5 PSMB5 PSMC2 PSMC6 PSMD1 PSMD2 PSMD4 PSME2 PSMG2 PTBP1 PTGER3 PTGES3 PTGFRN PTK7 PTPN1 PTPRA PTPRC PTPRJ PTPRS PTTG1IP PVR RAB5C RACGAP1 RACK1 RAN RANBP1 RARS1 RAVER1 RBBP4 RBBP6 RBM28 RBM39 RCC2 RELT RHAG RHOG RNF130 RNF149 RNF167 RNH1 ROBO2 ROR2 RP9 RPL10 RPL10A RPL11 RPL12 RPL13 RPL15 RPL17 RPL18 RPL18A RPL19 RPL21 RPL22 RPL24 RPL27A RPL29 RPL3 RPL30 RPL32 RPL34 RPL37A RPL4 RPL5 RPL6 RPL7 RPL7A RPL8 RPL9 RPLP1 RPS11 RPS12 RPS14 RPS16 RPS17 RPS2 RPS20 RPS21 RPS23 RPS26 RPS27 RPS27L RPS28 RPS3 RPS3A RPS5 RPS6 RPS8 RPS9 RPSA RRM1 RSL1D1 RSRC1 RTCB RTN4 RTN4RL2 RUVBL1 SAE1 SAFB SAMM50 SCAMP3 SCARB1 SCN9A SDC3 SDHA SEC13 SELPLG SEMA4B SEMA4C SEMA4D SEMA7A SERINC1 SERPINH1 SFPQ SHMT2 SIGLEC5 SIGLEC6 SLAMF6 SLC10A4 SLC12A2 SLC12A4 SLC12A6 SLC12A7 SLC16A1 SLC19A1 SLC1A4 SLC1A5 SLC20A1 SLC20A2 SLC22A4 SLC23A2 SLC24A2 SLC25A1 SLC26A2 SLC26A6 SLC29A1 SLC29A2 SLC2A1 SLC30A1 SLC30A4 SLC31A1 SLC38A1 SLC38A2 SLC38A5 SLC39A10 SLC39A14 SLC39A6 SLC39A8 SLC3A2 SLC40A1 SLC43A1 SLC43A2 SLC43A3 SLC44A2 SLC45A4 SLC4A2 SLC4A7 SLC5A3 SLC5A6 SLC6A6 SLC6A8 SLC6A9 SLC7A1 SLC7A5 SLC7A6 SLC9A1 SLC9A6 SMAGP SMARCA4 SMC2 SMCHD1 SMIM1 SND1 SNRNP200 SNRPC SNRPD3 SNU13 SNX6 SORT1 SPN SPPL2B SQSTM1 SREK1IP1 SRP14 SRP72 SRP9 SRPK1 SRRM1 SRRM2 SRSF1 SRSF11 SRSF2 SRSF5 SRSF6 SRSF7 SSB SSBP1 STEAP3 STING1 STIP1 STRAP STXBP3 SUSD1 SUSD3 SYNCRIP SYPL1 TAGLN2 TALDO1 TARS1 TBXA2R TCOF1 TCP1 TECR TES TFAM TFR2 TFRC TGFBR1 TGFBR3 TGOLN2 THUMPD1 TIMP1 TK1 TKT TLN1 TM2D2 TMEM154 TMEM237 TMEM63B TMEM87A TMEM94 TMPO TNFRSF10A TNFRSF10B TNFRSF1B TNFRSF8 TNFSF9 TNPO3 TOMM70 TOP2A TPCN1 TPD52L2 TPI1 TPM3 TPX2 TRAP1 TREML2 TRIM28 TRPV2 TSPAN14 TSPAN31 TTC21A TUBA1C TUBB TUBB4A TUBB4B TUBB8 TUFM TXNDC17 TXNDC5 TYRO3 U2SURP UBA1 UBA2 UBE2L3 UFD1 UNC5B UQCRC1 UROD USP10 VAPA VARS1 VASN VAT1 VBP1 VCL VCP VDAC2 VIM VSIR WARS1 WDR1 WDR3 XPO5 XRCC5 XRCC6 YARS1 YIPF2 YWHAB YWHAG YWHAQ YWHAZ ZC3H11A ZC3H15 ZC3HAV1 ZNF207 ZNF248 ZRANB2 ZYX
Column: MSB-16-e9370-s004.xlsx-Dataset_EV3_integrated_me-Unnamed_6
Caption: from 444 to 767 at overall higher iBAQ intensities (Fig 3F and G and **Dataset EV3**)  Dataset EV3  Click here for additional data file

Genes (805): AARS1 ABCA8 ABCB1 ABCC1 ABCC4 ABCC5 ABCF1 ACE ACLY ACO2 ACTA1 ACTG1 ACTN4 ACVR1 ADAM10 ADAM15 ADAM17 ADAM9 ADCY3 ADCY6 ADCY7 ADGRE2 ADRM1 AFF2 AGRN AHCY AHCYL1 AHNAK AK2 ALDOA ALDOC ANO6 ANPEP ANTXR2 ANXA1 ANXA11 ANXA2 ANXA3 ANXA5 API5 APIP APRT AQP1 ARHGAP4 ARHGDIA ARPC3 ATG9A ATIC ATP13A3 ATP1A1 ATP1B1 ATP1B2 ATP1B3 ATP2A2 ATP2B4 ATP5F1A ATP5PD ATP6V0A1 ATP6V1B2 ATP7A ATRN BCAM BMS1 BRIX1 BSG BST2 BTN2A1 C1orf159 C3orf52 CACYBP CADM4 CALR CANX CAP1 CAPZA1 CAPZB CBARP CBS CBX3 CCT2 CCT3 CCT4 CCT5 CCT6A CCT7 CCT8 CD151 CD276 CD300A CD33 CD44 CD46 CD47 CD53 CD55 CD59 CD80 CD82 CD84 CD99 CD99L2 CDC42 CDC50A CDCP1 CEACAM1 CELSR2 CEMIP2 CEP20 CFL1 CHCHD3 CHORDC1 CHURC1 CISD1 CIT CKB CLCC1 CLCN3 CLDND1 CLIC1 CLTC CMBL CMPK1 CNBP CNNM3 CNNM4 COMT COPA COPB2 CORO1B CORO1C COX4I1 CSPG5 CSTB CYB5R3 CYCS CYRIB DAG1 DCBLD1 DCBLD2 DCXR DDR1 DDX1 DDX17 DDX21 DDX39B DDX3X DDX5 DEK DHX9 DIAPH1 DKC1 DLD DLK1 DNAAF5 DNAJA1 DNAJC9 DNASE1L1 DSC2 DSG2 DUT DYNC1H1 DYNC1I2 DYNLL1 DYRK2 ECE1 ECHS1 EEF1A1 EEF1G EEF2 EFNB1 EFTUD2 EIF2B3 EIF2S1 EIF2S2 EIF2S3 EIF3D EIF3G EIF3L EIF3M EIF4A1 EIF4A3 EIF4G2 EIF5A ELAPOR2 ELOVL5 ENO1 ENPP3 EPB41 EPCAM EPHB4 EPRS1 ERMAP ERO1A ESAM ESD ETF1 ETFA EVI2B EZR F11R FAM171A1 FAM171A2 FAM174B FAM234A FASN FAT1 FBL FCGR2A FCGR2B FCGR2C FEN1 FERMT3 FGFR2 FH FKBP8 FLNA FLNC FLOT1 FLOT2 FLVCR1 FN1 FOLR1 FSCN1 FZD5 G6PD GAGE12F GAGE2D GAPDH GART GATAD2A GDI2 GFPT1 GGT1 GGT5 GLG1 GLRX3 GMPS GNAI2 GNAI3 GNB1 GNL3 GP1BB GPRC5C GRID2IP GSPT1 GSR GSTO1 GSTP1 GTPBP4 GTSF1 GYPA GYPC H1-4 H2AZ2 H2BC21 H3C15 H4C1 HABP2 HADHA HBA1 HBB HBE1 HBG2 HBZ HDAC2 HDGF HEPH HMBS HMGB1 HMGB2 HNRNPA1 HNRNPA2B1 HNRNPA3 HNRNPAB HNRNPC HNRNPD HNRNPH1 HNRNPK HNRNPL HNRNPM HNRNPR HNRNPU HP1BP3 HPRT1 HSP90AA1 HSP90AB1 HSP90B1 HSPA1A HSPA4 HSPA5 HSPA8 HSPA9 HSPB1 HSPD1 HSPG2 HSPH1 HYOU1 ICAM1 ICAM2 ICAM5 ICOSLG IDH1 IDH2 IDI1 IFITM1 IFNAR1 IFNAR2 IFNGR1 IGF1R IGF2BP1 IGF2R IGSF3 IGSF8 IL10RB IL17RA IL18R1 IL27RA ILF2 ILF3 IMPDH2 IQGAP1 ITFG1 ITGA2B ITGA4 ITGA5 ITGAV ITGB1 ITGB3 ITGB5 JAG2 KCNH2 KCNN4 KHDRBS1 KHSRP KIAA0319L KIDINS220 KIF14 KIF23 KIF2C KPNB1 LAIR1 LARP1 LARS1 LCP1 LDHA LDHB LDLR LEPR LGALS1 LIN28B LMBRD2 LMNA LMNB1 LNPEP LRFN1 LRP6 LRP8 LRPPRC LRRC47 LRRC4B LRRC8A LRRC8C LRRC8D LTBP1 LTBR LUC7L2 LYN M6PR MACROH2A1 MAP4 MARCKSL1 MCAM MCM2 MCM3 MCM4 MCM7 MDH2 MEGF9 MELTF MERTK MFAP3 MFGE8 MFSD6 MICA MICB MILR1 MKI67 MPP1 MPZL1 MRAP2 MRC2 MSN MTCH2 MTHFD1 MTREX MUC1 MYADM MYH10 MYH14 MYH9 MYRF NAA15 NANS NARS1 NASP NAT10 NCR3LG1 NCSTN NDUFV1 NECTIN2 NEO1 NME1 NME2 NMT1 NONO NOP56 NOP58 NOTCH1 NPM1 NPM3 NPTN NTRK1 NUCLEOLIN NUMA1 NUP62 OAT ORAI1 OXSR1 P2RX1 P2RY1 P4HB PA2G4 PACC1 PAICS PANX1 PAPPA PARK7 PARP1 PBK PCBP1 PCBP2 PCDH1 PCNA PDCD6IP PDIA3 PDIA6 PECAM1 PELO PFAS PFN1 PGAM1 PGD PGK1 PHB1 PHF5A PHGDH PIEZO1 PITHD1 PKM PLAUR PLP2 PLXNA1 PLXNA2 PLXNA3 PLXNB1 PLXNB2 PLXND1 PMPCB PNN PODXL2 POLE4 PPA1 PPIA PPIL2 PPP1CA PPP5C PPP6C PRDX1 PRDX2 PRDX6 PRKAB1 PRKCB PRKCSH PRKDC PRMT1 PRNP PROCR PRSS8 PSAP PSMA1 PSMA5 PSMB5 PSMC2 PSMC6 PSMD1 PSMD2 PSMD4 PSME2 PSMG2 PTBP1 PTGER3 PTGES3 PTGFRN PTK7 PTPN1 PTPRA PTPRC PTPRJ PTPRS PTTG1IP PVR RAB5C RAC1 RACGAP1 RACK1 RAN RANBP1 RAP1B RARS1 RAVER1 RBBP4 RBBP6 RBM28 RBM39 RCC2 RELT RHAG RHOG RNF130 RNF149 RNF167 RNH1 ROBO2 ROR2 RP9 RPL10 RPL10A RPL11 RPL12 RPL13 RPL15 RPL17 RPL18 RPL18A RPL19 RPL21 RPL22 RPL24 RPL27A RPL29 RPL3 RPL30 RPL32 RPL34 RPL36A RPL37A RPL4 RPL5 RPL6 RPL7 RPL7A RPL8 RPL9 RPLP0 RPLP1 RPS11 RPS12 RPS14 RPS16 RPS17 RPS2 RPS20 RPS21 RPS23 RPS26 RPS27 RPS27A RPS27L RPS28 RPS3 RPS3A RPS4X RPS5 RPS6 RPS8 RPS9 RPSA RRM1 RSL1D1 RSRC1 RTCB RTN4 RTN4RL2 RUVBL1 SAE1 SAFB SAMM50 SCAMP3 SCARB1 SCN9A SDC3 SDHA SEC13 SELPLG SEMA4B SEMA4C SEMA4D SEMA7A SERINC1 SERPINH1 SFPQ SHMT2 SIGLEC5 SIGLEC6 SIRPA SLAMF6 SLC10A4 SLC12A2 SLC12A4 SLC12A6 SLC12A7 SLC16A1 SLC19A1 SLC1A4 SLC1A5 SLC20A1 SLC20A2 SLC22A4 SLC23A2 SLC24A2 SLC25A1 SLC25A5 SLC26A2 SLC26A6 SLC29A1 SLC29A2 SLC2A1 SLC2A3 SLC30A1 SLC30A4 SLC31A1 SLC38A1 SLC38A2 SLC38A5 SLC39A10 SLC39A14 SLC39A6 SLC39A8 SLC3A2 SLC40A1 SLC43A1 SLC43A2 SLC43A3 SLC44A2 SLC45A4 SLC4A2 SLC4A7 SLC5A3 SLC5A6 SLC6A6 SLC6A8 SLC6A9 SLC7A1 SLC7A5 SLC7A6 SLC9A1 SLC9A6 SMAGP SMARCA4 SMC2 SMCHD1 SMIM1 SND1 SNRNP200 SNRPC SNRPD3 SNU13 SNX6 SORT1 SPN SPPL2B SQSTM1 SREK1IP1 SRP14 SRP72 SRP9 SRPK1 SRRM1 SRRM2 SRSF1 SRSF11 SRSF2 SRSF5 SRSF6 SRSF7 SSB SSBP1 STEAP3 STING1 STIP1 STRAP STXBP3 SUMO2 SUSD1 SUSD3 SYNCRIP SYPL1 TAGLN2 TALDO1 TARS1 TBXA2R TCOF1 TCP1 TECR TES TFAM TFR2 TFRC TGFBR1 TGFBR3 TGOLN2 THUMPD1 TIMP1 TK1 TKT TLN1 TM2D2 TMEM154 TMEM237 TMEM63B TMEM87A TMEM94 TMPO TNFRSF10A TNFRSF10B TNFRSF1B TNFRSF8 TNFSF9 TNPO3 TOMM70 TOP2A TPCN1 TPD52L2 TPI1 TPM3 TPX2 TRAP1 TREML2 TRIM28 TRPV2 TSPAN14 TSPAN31 TTC21A TUBA1A TUBA1B TUBA1C TUBB TUBB2B TUBB4A TUBB4B TUBB8 TUFM TXNDC17 TXNDC5 TYRO3 U2SURP UBA1 UBA2 UBE2L3 UBE2V1 UFD1 UNC5B UQCRC1 UROD USP10 VAPA VARS1 VASN VAT1 VBP1 VCL VCP VDAC2 VIM VSIR WARS1 WDR1 WDR3 XPO5 XRCC5 XRCC6 YARS1 YBX3 YIPF2 YWHAB YWHAG YWHAQ YWHAZ ZC3H11A ZC3H15 ZC3HAV1 ZNF207 ZNF248 ZRANB2 ZYX
Column: MSB-16-e9370-s004.xlsx-Dataset_EV3_integrated_me-Unnamed_53
Caption: from 444 to 767 at overall higher iBAQ intensities (Fig 3F and G and **Dataset EV3**)  Dataset EV3  Click here for additional data file

Paper: PMC7218406
